Gene lists read by software from the paper's tables and supplementary files (Rummagene). Names were converted to human gene symbols, whatever the organism studied; row order is not kept.

Genes (20): ACTB ATP5F1A CCR6 GPX3 IL10 IL17A IL2 IL4 IL6 IRF3 MT-CO1 NDUFB8 OPA1 PTEN SDHB STING1 TBK1 TFAM TWNK UQCRC2
Column: v1.xml-Table_1-Gene

Genes (13): ACTB ATP5F1A GPX3 IRF3 MT-CO1 NDUFB8 OPA1 PTEN SDHB STING1 TBK1 TFAM UQCRC2
Column: v1.xml-Table_2-Antibody

Paper: PMC13781020
